Paper: PMC8110914
Source: Rummagene, which extracts columns of genes from supplementary tables. Genes are given as human symbols even where the study used another organism, and not in the table's order.

Column: DataSheet_4.csv--The_correlation_analysis_between_IRS_and_immune_checkpoint_genes
Caption: Click here for additional data file
Genes (47): ADORA2A, BTLA, BTNL2, CD160, CD200, CD200R1, CD244, CD27, CD274, CD276, CD28, CD40, CD40LG, CD44, CD48, CD70, CD80, CD86, CTLA4, HAVCR2, HHLA2, ICOS, ICOSLG, IDO1, IDO2, KIR3DL1, LAG3, LAIR1, LGALS9, NRP1, PDCD1, PDCD1LG2, TIGIT, TMIGD2, TNFRSF14, TNFRSF18, TNFRSF25, TNFRSF4, TNFRSF8, TNFRSF9, TNFSF14, TNFSF15, TNFSF18, TNFSF4, TNFSF9, VSIR, VTCN1

Column: DataSheet_2.csv--The_coefficients_of_each_normalized_expression_level_of_immune-related_genes
Caption: Click here for additional data file
Genes (15): AMPD1, BCL2L14, CCL1, CCR9, CIBAR2, CRIPTO, GBP2, KLRC3, LGALS2, MS4A1, SHISAL2A, SPINK2, STAR, SYTL3, TAPBPL
